Paper: PMC10793447
Gene lists read by software from the paper's tables and supplementary files (Rummagene). Names were converted to human gene symbols, whatever the organism studied; row order is not kept.

Column: media-5.xlsx-E-Unnamed_4
Genes (13): ATM CDK9 ISCA1 MRE11 PIK3R4 POLR2D RTF1 TSG101 UPF1 UPF2 UPF3A VPS39 XRN2
